Paper: PMC10254808
Source: Rummagene, which extracts columns of genes from supplementary tables. Genes are given as human symbols even where the study used another organism, and not in the table's order.

Column: bmjopen-2022-070082.draft_revisions.pdf-33-NHP2; bmjopen-2022-070082.draft_revisions.pdf-93-NHP2
Caption: Author's manuscript
Genes (38): RET, RPL27, RPS17, RPL35A, POLD1, RPS15, RPS27, POT1, RPL23, NTHL1, RFWD3, PAX5, PARN, RPS24, NRAS, RPL36, RAD51, PTPN11, NSD1, REST, PMS2, RPL5, RPL11, RPS10, POLE, NOP10, PALB2, PHOX2B, RIT1, RPS19, RPL31, RPS26, RPL26, PTEN, RPS27A, RPL15, PDGFRA, RHBDF2

Column: bmjopen-2022-070082.draft_revisions.pdf-33-RPS28; bmjopen-2022-070082.draft_revisions.pdf-93-RPS28
Caption: Author's manuscript
Genes (39): SMARCA4, SDHC, SMARCB1, SPRTN, STAT3, SDHAF2, RPS7, WRAP53, SBDS, TP53, SDHA, UBE2T, WT1, RUNX1, XRCC2, STN1, TINF2, STK11, XPA, WAS, RTEL1, SMARCE1, TRIM28, SAMD9L, XPC, SDHD, RPS29, TERT, SRP72, SAMD9, TSC2, TMEM127, TSR2, WRN, VHL, TSC1, SUFU, SETBP1, SDHB
